Paper: PMC6510750 (part 3 of 3)
Gene lists read by software from the paper's tables and supplementary files (Rummagene). Names were converted to human gene symbols, whatever the organism studied; row order is not kept.

Column: 41598_2019_43699_MOESM3_ESM.xlsx-CD_P-Ctrl-SYMBOL
Caption: genes detected for comparisons of CD and UC with controls were similar (Supplementary Table **S2**)  Table S2
Genes (2482): AACS AAGAB AAMP ABCA7 ABCB9 ABCC5 ABCD1 ABCG1 ABHD14A ABHD16A ABHD17C ABHD8 ABI3 ABLIM1 ABR ABRACL ABTB1 ACAA1 ACAA2 ACAD10 ACAD8 ACAP1 ACAP2 ACER3 ACOT4 ACOX1 ACOX3 ACSL1 ACSL3 ACSL4 ACSL5 ACTB ACTG1 ACTN1 ACTR2 ACTR6 ACVR2A ADAM10 ADAM15 ADAM8 ADAMTS1 ADAP1 ADAR ADCY4 ADD3 ADGRE1 ADGRG3 ADM ADORA2A ADORA3 ADPGK ADRB2 AEBP1 AEN AFF1 AGAP1 AGGF1 AGK AGO1 AGO4 AGPAT4 AGPAT5 AGTPBP1 AHCY AHCYL1 AHNAK AIDA AIM2 AK1 AKAP10 AKAP13 AKAP17A AKIRIN2 AKNA AKR1C3 AKR1C4 ALAD ALDH16A1 ALDH3B1 ALDH4A1 ALDOA ALG13 ALG5 ALG8 ALPK1 ALPL AMDHD2 AMOT AMT AMY1C ANAPC10 ANAPC13 ANAPC16 ANKHD1 ANKMY2 ANKRD11 ANKRD13A ANKRD22 ANKRD27 ANKS1A ANO10 ANXA1 ANXA3 ANXA4 ANXA6 ANXA7 AOAH AOC3 AP2A2 AP3D1 AP5Z1 APAF1 APBB1IP APBB3 API5 APIP APMAP APOBEC3B APOBEC3H APOBR APP APPL2 AQP12B AQP9 ARAP1 ARAP3 ARF5 ARFGAP1 ARFGAP3 ARFGEF1 ARHGAP19 ARHGAP27 ARHGAP30 ARHGAP4 ARHGAP45 ARHGAP9 ARHGEF1 ARHGEF2 ARHGEF7 ARID3A ARID3B ARID5A ARK2N ARL4A ARMC7 ARMCX1 ARMCX6 ARPC1B ARPC2 ARPP19 ARRDC1 ARSA ARSG ASAP1 ASB6 ASF1A ASPHD2 ASRGL1 ATAD3A ATF1 ATF6 ATF6B ATF7IP2 ATG14 ATG16L2 ATG2A ATG7 ATMIN ATP2A3 ATP5F1C ATP5MC2 ATP5PO ATP6AP1 ATP6V0A1 ATP6V0A2 ATP6V1A ATP6V1B2 ATP6V1C1 ATP6V1F ATP6V1H ATP7B ATXN10 ATXN7L3 AVL9 AXIN1 B3GALT4 B3GNT2 B3GNT8 BACH1 BAG1 BAGE3 BAGE5 BAK1 BANF1 BASP1 BAZ1A BAZ2B BBS7 BCKDK BCL3 BCL6 BEST1 BET1 BEX5 BHLHE40 BICD2 BIK BIN3 BLTP3B BMI1 BMP6 BMX BNIP2 BRD3 BRD7 BRD9 BRI3 BRICD5 BTAF1 BTBD2 BTBD3 BTK BTN2A1 BTN3A1 C10orf88 C11orf21 C11orf58 C14orf132 C19orf53 C1RL C1orf21 C1orf35 C2CD2 C2orf76 C5AR2 C5orf15 C6orf120 C8orf76 C9orf72 C9orf85 CA4 CA5B CAB39 CABLES2 CACNA1E CACNA1H CACNA1I CACNA2D2 CACNB3 CACUL1 CALR CAMK1 CAMK2N1 CAMKK2 CAMKMT CAMLG CANT1 CAPN1 CAPNS1 CAPRIN1 CAPZB CARD6 CARS1 CARS2 CASP2 CASP3 CASP6 CAST CAV2 CBLL1 CBS CBX3 CBX4 CCAR2 CCDC127 CCDC17 CCDC22 CCDC59 CCDC69 CCDC71 CCDC88B CCDC90B CCDC93 CCDC97 CCL23 CCL28 CCL3 CCL3L1 CCL4L1 CCL4L2 CCM2 CCN2 CCNE1 CCNH CCNI2 CCNJL CCNL1 CCNY CCPG1 CCR4 CCR9 CD14 CD160 CD2 CD226 CD248 CD274 CD302 CD38 CD3E CD4 CD46 CD47 CD48 CD55 CD59 CD69 CD82 CD93 CD99L2 CDC123 CDC20 CDC26 CDC40 CDC50A CDC50B CDCA5 CDH2 CDK10 CDK11B CDK19 CDK2AP2 CDK5RAP3 CDK6 CDK9 CDKN1B CDKN1C CDKN2C CEACAM1 CEACAM3 CEBPA CEBPB CEBPD CEBPE CELF2 CEMIP2 CENPC CENPL CENPT CEP15 CEP192 CEP350 CEP43 CEP57 CEP85L CERKL CERS6 CES2 CFAP36 CFDP1 CFH CFLAR CGRRF1 CHCHD3 CHD4 CHD7 CHERP CHFR CHI3L2 CHKA CHKB CHMP1A CHMP4A CHMP6 CHMP7 CHN1 CHORDC1 CHPF2 CHST13 CHST15 CHST2 CHST7 CHSY1 CHTOP CHUK CIDEB CIITA CIMAP1B CITED4 CKS1B CLASP1 CLASRP CLCF1 CLCN6 CLCN7 CLDND1 CLEC18C CLEC4D CLEC4F CLIC3 CLIP2 CLMB CLSTN3 CLTB CMC1 CMC2 CMPK1 CMTM1 CMTM3 CNN2 CNOT3 CNOT7 CNPY4 CNST CNTNAP1 COA4 COASY COG3 COG7 COL18A1 COL7A1 COL8A2 COLGALT1 COMMD1 COMMD10 COP1 COPS2 COPS4 COPS5 COPS6 COQ8B CORO1A CORO1B CORO2A CORO7 COTL1 COX15 COX16 COX20 COX6A1 COX6B1 COX7A2 COX7A2L COX7B COXFA4 CPD CPEB3 CPEB4 CPNE8 CPOX CPSF1 CPT2 CR1 CR2 CRACR2B CREB5 CREBRF CRIP2 CRIPT CRK CRTAP CRY1 CRYZ CSAD CSF2RB CSF3R CSGALNACT2 CSK CSNK1D CSNK1G2 CSRNP1 CSRP1 CTBP1 CTCFL CTDP1 CTDSP1 CTDSP2 CTNNB1 CTPS1 CTRL CTSA CTSD CTSK CTSW CTSZ CUL4A CUL9 CUX1 CWC15 CWC25 CWC27 CWF19L1 CXCL14 CXCL3 CXCR3 CYB561 CYBA CYBB CYBC1 CYCS CYFIP2 CYLD CYP20A1 CYP4F12 CYP51A1 CYTH1 CYTH4 CZIB D2HGDH DACH1 DAD1 DAGLB DAPK1 DAPK3 DAXX DAZAP1 DBI DBNDD2 DBNL DCAF15 DCAF8 DCLK1 DCP2 DCPH1 DCUN1D1 DDAH2 DDIAS DDR1 DDX23 DDX24 DDX41 DDX42 DDX46 DDX5 DDX52 DDX56 DDX60L DEAF1 DEF6 DEF8 DEFB130A DEK DENND1C DENND3 DENND4B DENND5A DEXI DGAT1 DGAT2 DGCR2 DGCR8 DGKD DGLUCY DHRS12 DHRS13 DHRS7B DHRSX DHTKD1 DHX16 DHX30 DHX34 DHX38 DHX9 DICER1 DIDO1 DIP2B DISC1 DMAC2L DMXL2 DNA2 DNAAF2 DNAH1 DNAJA2 DNAJC19 DNAJC2 DNAJC24 DNAJC3 DNAJC4 DNAJC5 DNASE2 DNM2 DNTTIP1 DOCK2 DOK3 DOK4 DPAGT1 DPM1 DPPA4 DPY30 DRAM1 DRC2 DRC9 DRG1 DSCAM DSE DSTN DTWD1 DTX2 DUSP15 DUSP18 DUSP22 DUSP3 DUSP6 DYM DYNLL1 DYNLT3 DYSF E2F3 EAF1 EAPP EBAG9 EBP ECE1 ECHDC1 ECI2 EDARADD EDEM1 EDEM2 EED EEF1AKMT1 EEF1E1 EEF2 EFEMP2 EFHD2 EFNA1 EFTUD2 EGLN1 EGLN2 EHBP1L1 EHD1 EIF1AD EIF1AX EIF2B2 EIF2B5 EIF2S1 EIF3A EIF4E EIF4E2 EIF4E3 EIF4EBP2 EIF4G3 EIF4H EIF5A ELF1 ELL ELMO2 ELOVL6 EMC7 EMG1 EMILIN2 EML3 EML4 ENHO ENO1 ENO2 ENPP4 ENPP5 ENSA ENTPD1 ENTPD4 ENTPD6 ENTR1 EOGT EOLA1 EOLA2 EOMES EP300 EPAS1 EPHA10 EPM2AIP1 EPS15 ERBIN ERCC1 ERCC2 ERCC6L2 ERGIC1 ERGIC2 ERH ERI1 ERICH1 ERLIN1 ERMARD ERP44 ESD ESRRA ETFA ETS2 ETV6 EVA1C EXOC3 EXOC6 EXOSC1 EXOSC3 EXOSC4 EXOSC9 EXT1 F12 F5 F8A1 FAAP100 FAAP20 FAIM FAM107B FAM120B FAM131A FAM133B FAM13A FAM156A FAM156B FAM162A FAM174B FAM193B FAM20C FAM217B FAM241B FAM53C FAM76A FAR1 FASLG FASTKD3 FASTKD5 FBLN2 FBLN5 FBXL13 FBXL5 FBXO32 FBXO38 FBXO42 FBXO8 FBXW2 FBXW5 FBXW7 FCGR1A FCGR2A FCGR3B FCHSD2 FCRL2 FCRL6 FCRLB FCSK FERMT3 FERRY3 FES FFAR2 FGD3 FGD4 FGFBP2 FGFRL1 FHIP1B FHIP2A FHL3 FHOD1 FIBCD1 FIG4 FKBP3 FKRP FLII FLNA FLOT2 FLVCR1 FMNL1 FMO4 FNDC3B FNTB FOXD2 FOXD4 FOXRED1 FPR1 FRAT1 FRAT2 FRG1 FRMD8 FRMPD3 FSCN1 FSTL3 FUNDC1 FUT7 FYB1 FZD2 FZD6 G3BP1 G6PC3 GAA GAB2 GAB3 GADD45B GADD45G GAK GALK1 GALNS GALNT14 GAPDH GAS6 GATA3 GBA1 GBA2 GBP2 GCA GDI1 GDPD3 GET1 GET4 GGPS1 GIGYF2 GIMAP1 GIMAP2 GIT2 GK GLDC GLE1 GLIPR2 GLOD4 GLRX3 GLT1D1 GMEB2 GMPPB GNA11 GNA13 GNG7 GNG8 GNGT2 GNL3L GNLY GNRH1 GNS GOLGA1 GOLM2 GON7 GORASP1 GOSR2 GPAA1 GPAT4 GPC2 GPD1L GPN2 GPR108 GPR183 GPR27 GPR65 GPR68 GPS2 GPSM2 GPX3 GRAMD1A GRAMD4 GRB2 GRK2 GRK6 GRN GSDMD GSE1 GSN GTF2A2 GTF2H5 GTF3C5 GTF3C6 GTPBP2 GTPBP8 GTSF1 GYG1 GZMA GZMB GZMH GZMK H1-10 H2BC12 H2BC18 H2BC21 H4C15 H6PD HACD2 HAPSTR1 HAT1 HAUS1 HAUS4 HAX1 HCAR2 HCAR3 HCK HCLS1 HDAC2 HDAC4 HDDC3 HEMK1 HEMK2 HEXD HFE HGS HHEX HIGD1A HINT1 HINT3 HIP1 HIP1R HIPK2 HIPK3 HIRIP3 HK2 HK3 HLA-C HLA-DOB HLA-G HLX HMG20B HMGB1 HMGCR HMGCS1 HNMT HNRNPA0 HNRNPA1L2 HNRNPC HNRNPH2 HNRNPH3 HNRNPLL HNRNPUL1 HOMER3 HOPX HOXC4 HPCAL1 HPF1 HPGD HPRT1 HPS3 HRAS HS1BP3 HSD17B10 HSDL1 HSPA6 HSPBAP1 HYAL2 HYCC2 HYLS1 IAH1 ICAM1 ICAM3 ICMT ID2 IDUA IER2 IER3 IER3IP1 IER5L IFFO1 IFFO2 IFI16 IFNAR1 IFNAR2 IFNG IFNGR2 IFT25 IFT56 IFT74 IGF1R IGF2R IGFBP3 IGFLR1 IGIP IKBKB IKBKG IL10RA IL10RB IL16 IL17RA IL18BP IL18R1 IL18RAP IL1R1 IL1RN IL2RG IL32 IL4R IL6R IL7R IMPDH1 INF2 INO80 INO80C INO80D INO80E INPP4B INPP5D INPPL1 INSC INSL3 INTS1 INTS11 INTS12 INTS15 INTS2 INTS3 IP6K1 IPCEF1 IQGAP2 IQSEC1 IRAG2 IRAK1 IRAK4 IREB2 IRF1 IRF2BP1 IRF8 ISM1 ITCH ITGA5 ITGAL ITGAM ITGAX ITGB1 ITGB2 ITM2C ITPRID2 ITPRIP IVNS1ABP JAKMIP2 JAML JUNB KAT2A KATNB1 KATNIP KBTBD11 KBTBD2 KCMF1 KCNA3 KCND1 KCNE1 KCNJ15 KCNK6 KCNN4 KCTD12 KCTD6 KDM2A KDM3B KDM5B KDM7A KHSRP KIAA0319 KIAA0513 KIAA1143 KIAA2013 KIF1B KIF21A KIF2A KIF3C KIF5B KIF5C KIFC1 KIFC2 KIR2DL1 KIR2DL3 KIR2DL4 KIR2DL5A KIR2DS3 KLC1 KLF13 KLF2 KLHDC2 KLHL14 KLHL18 KLHL21 KLHL24 KLHL6 KLHL8 KLRB1 KLRD1 KLRF1 KLRG1 KMT2A KMT2C KNTC1 KPNA3 KRCC1 KTN1 L3MBTL3 LACTB LAIR2 LAMA5 LAMP1 LAPTM4A LAPTM5 LARP4B LARP7 LASP1 LATS2 LCP1 LDB2 LDOC1 LEMD2 LIG1 LILRA5 LILRA6 LILRB4 LIMA1 LIMK2 LIMS2 LIN54 LINGO2 LIPT1 LMAN2 LMNB1 LMTK2 LNX2 LONP2 LPAR2 LPAR6 LPCAT1 LPCAT2 LPCAT3 LPCAT4 LPGAT1 LRCH4 LRG1 LRIG1 LRP3 LRPAP1 LRRC14 LRRC8D LRRFIP2 LRRK1 LRRN1 LRSAM1 LRWD1 LSM1 LSM10 LSM6 LSP1 LTB4R LTBP3 LTBR LTN1 LUC7L LUC7L3 LXN LY6G5C LYAR LYN LYPD2 LYPD3 LYPLAL1 LYRM2 LYRM7 LYSET LYST LZTR1 MAD1L1 MAEA MAFG MAGEE1 MAGOH MAN1B1 MAN1C1 MAN2B1 MAN2C1 MANBA MAP3K11 MAP3K3 MAP3K5 MAP4K2 MAP4K4 MAP7D1 MAPK14 MAPK3 MAPK8IP3 MAPKAPK3 MAPKAPK5 MARCHF7 MARK2 MAST3 MAT2B MAU2 MB21D2 MBD6 MBIP MBNL2 MBOAT1 MBOAT7 MBTPS1 MCM2 MCM4 MCM5 MCMBP MCOLN2 MCRIP2 MCTP1 MCTP2 MCTS1 MDM4 ME2 MEA1 MED1 MED21 MED22 MED23 MED24 MED31 MED7 MEF2A MEF2C MEFV MEGF6 MEI1 MEPCE METRNL METTL17 METTL2A METTL5 MEX3C MGAM MGAT1 MGAT3 MGAT4A MGAT4B MGRN1 MGST3 MIA3 MICAL1 MICU1 MICU2 MID1IP1 MIDN MIEN1 MIGA2 MINPP1 MIS12 MIX23 MKNK1 MKNK2 MLF2 MLKL MME MMP25 MMP9 MMS19 MMUT MNAT1 MNT MOB3C MOCS2 MON1B MON2 MORF4L1 MOSPD2 MPC1 MPHOSPH6 MPST MRFAP1L1 MRPL1 MRPL10 MRPL12 MRPL13 MRPL17 MRPL18 MRPL19 MRPL21 MRPL23 MRPL28 MRPL32 MRPL33 MRPL34 MRPL39 MRPL42 MRPL47 MRPL48 MRPL49 MRPL50 MRPS18C MRPS22 MRPS33 MRPS34 MRPS6 MRTFA MS4A7 MSH5 MSL2 MSL3 MSRA MSRB1 MSRB3 MST1 MT1X MTA1 MTA2 MTF2 MTHFD1L MTIF3 MTM1 MTMR10 MTOR MTRF1 MTSS1 MTX1 MVB12A MVP MXD1 MXD3 MYB MYBL1 MYBPC3 MYD88 MYDGF MYH10 MYH9 MYO1F MYO1G MYO9B MYOM1 MZF1 N4BP1 NAA10 NAA60 NABP1 NABP2 NACA NADK NADSYN1 NAIP NAMPT NANOS1 NAP1L3 NAPRT NARF NARS1 NAT1 NAXD NBEAL2 NBPF14 NBPF20 NCALD NCF1 NCF2 NCF4 NCK1 NCK2 NCKAP1L NCLN NCOA2 NCOA6 NCOR1 NCR3 NDEL1 NDRG1 NDST1 NDST2 NDUFA12 NDUFA3 NDUFA6 NDUFAF2 NDUFAF4 NDUFB9 NDUFS5 NDUFV1 NECTIN3 NEK1 NELFB NETO2 NFAT5 NFKB1 NFKB2 NFKBID NFKBIZ NFRKB NFX1 NFYA NGDN NGRN NHERF1 NIBAN1 NICOL1 NINJ2 NIP7 NIPA1 NIPBL NISCH NKG7 NLRC5 NLRP1 NLRP12 NLRP3 NLRP7 NLRX1 NME6 NMI NMT1 NOMO1 NOMO3 NOP2 NOP58 NOTCH1 NPEPL1 NPHP4 NPM3 NQO2 NR1H2 NR2C1 NR2C2 NR3C2 NRBP2 NRCAM NREP NRROS NSF NSUN5 NSUN7 NT5C2 NT5DC2 NTN3 NTNG2 NUAK1 NUAK2 NUBP2 NUDT22 NUDT7 NUMA1 NUP35 NUP54 NUP88 NUS1 OAF OARD1 OBSCN OGFOD3 OLIG1 OLIG2 OPLAH OPRL1 OR2AG1 OR2T11 OR5K4 ORAI2 OS9 OSBPL2 OSBPL9 OSCAR OSM OTUD5 OXA1L OXER1 OXTR P2RX1 P2RX4 P2RX5 P2RY10 P3H1 P4HA1 P4HB PA2G4 PACSIN2 PADI2 PADI4 PAFAH1B1 PAIP2 PAK1 PAK2 PAN2 PANX2 PAPSS1 PARP10 PARP14 PARP2 PARP3 PARP4 PARP6 PARP9 PARVG PAXIP1 PBDC1 PBX2 PBXIP1 PCBD1 PCGF1 PCM1 PCNA PCNP PCNX1 PDCD10 PDCD5 PDE3B PDE6D PDE7A PDE7B PDE9A PDGFD PDHA1 PDIA5 PDK4 PDRG1 PDXK PDZD4 PDZK1IP1 PEA15 PEDS1-UBE2V1 PELI2 PELO PER2 PEX11B PFDN1 PFDN5 PFKFB2 PFKFB3 PFKFB4 PFKL PFN2 PGAP6 PGD PGGHG PGK1 PGLS PGM1 PGM2 PGRMC2 PGS1 PHAX PHF20L1 PHF21A PHGDH PHKA2 PHKB PHLDB2 PHLDB3 PHRF1 PHTF1 PHYH PHYKPL PI16 PI3 PI4KB PICK1 PIDD1 PIGC PIGF PIGG PIGP PIGU PIGY PIK3CB PIK3CD PIK3R1 PIK3R5 PILRB PIM3 PISD PKN1 PLA2G2C PLCB2 PLCG2 PLCXD1 PLEKHA1 PLEKHG4 PLEKHM2 PLEKHO1 PLIN3 PLPBP PLPP2 PLPPR2 PLXNB2 PLXNC1 PM20D2 PMAIP1 PMEPA1 PMM2 PNISR PNKP PNPLA8 POFUT2 POGLUT3 POLD1 POLD3 POLR2J3 POLR3GL PON2 POP4 POR POTEF PPFIA1 PPHLN1 PPM1H PPM1M PPP1CA PPP1R12C PPP1R14B PPP1R15A PPP1R21 PPP1R3B PPP1R3D PPP1R8 PPP2R2B PPP2R3B PPP2R3C PPP3CA PPP4C PPP4R1 PRAM1 PRDM1 PRDM10 PRDM2 PRDM8 PRDM9 PRDX1 PREB PREX1 PRF1 PRICKLE1 PRICKLE4 PRIM1 PRKAB1 PRKAR1B PRKAR2A PRKCB PRKCD PRKD2 PRKRA PRMT2 PRMT2IP PRMT5 PROK2 PRPF18 PRPF3 PRPF40A PRR14 PRR7 PRRC2A PRSS23 PRSS33 PSAP PSD4 PSEN1 PSIP1 PSMA2 PSMA3 PSMA6 PSMB10 PSMD10 PSMD14 PSMG1 PSTPIP1 PSTPIP2 PTAFR PTAR1 PTBP1 PTBP3 PTCH1 PTCHD4 PTDSS1 PTER PTGDR PTGDS PTGER2 PTGER4 PTGES3 PTP4A3 PTPA PTPN1 PTPN22 PTPN4 PTPRE PTPRJ PTPRU PTS PTTG1IP PURA PWWP2B PYCARD PYGB PYGL PYHIN1 PYM1 QPCT QSOX1 QSOX2 QTGAL QTMAN R3HCC1L RAB11A RAB11FIP4 RAB11FIP5 RAB12 RAB20 RAB24 RAB31 RAB32 RAB35 RAB40C RAB43 RAB5IF RAB6A RAB9A RABAC1 RABGAP1 RABGAP1L RABGEF1 RABGGTB RABL6 RAC1 RAC2 RAD23B RAD54L2 RAD9A RADX RAE1 RAF1 RAI1 RALB RALGAPA1 RALGAPB RAMAC RANBP3 RANBP6 RAP1B RAP2A RAPGEFL1 RARA RASA2 RASAL3 RASGRP1 RASGRP2 RASSF2 RASSF5 RBBP6 RBCK1 RBIS RBM10 RBM12B RBM15B RBM23 RBM33 RBM34 RBM39 RBM45 RBM4B RBM5 RBM7 RBMS1 RBMX2 RBP7 RBX1 RCAN2 RCC2 RDH13 REC8 RECK REEP5 REG4 RELCH RELL1 REM2 RENBP RER1 REXO1 RFLNB RFTN1 RFX1 RGL2 RGL4 RGMB RGS1 RGS14 RGS19 RHBDF2 RHOB RHOC RHOF RHOG RHOT1 RHOT2 RIDA RILPL1 RIN3 RING1 RIPK1 RMDN3 RNASEL RNF103 RNF115 RNF130 RNF135 RNF145 RNF149 RNF166 RNF19A RNF214 RNF220 RNF24 RNF31 RNF44 RNF5 RNH1 RNPEPL1 ROPN1L RP2 RPA3 RPF1 RPL12 RPL14 RPL21 RPL23A RPL24 RPL26 RPL34 RPL36AL RPL39 RPL39L RPL3L RPL41 RPL9 RPN1 RPRD1A RPS20 RPS24 RPS25 RPS26 RPS27A RPS4X RPS6KA1 RPS6KA4 RPS7 RPUSD3 RRAGA RRAGD RRAS RRBP1 RRM2 RSL24D1 RSPH3 RTF2 RTKN RTL6 RTN2 RTRAF RUBCNL RUNX3 RUSC1 RWDD1 RXRB RYBP S100A6 S1PR1 S1PR4 S1PR5 SAC3D1 SACS SAFB SAMHD1 SAP18 SAPCD2 SAR1A SATB1 SAV1 SBDS SBF1 SBF2 SBNO1 SBNO2 SCAND1 SCAP SCARB1 SCCPDH SCD SCML4 SCNM1 SCNN1D SCOC SDF4 SDHD SEC16A SEC23B SEC31B SEC61A1 SEC61A2 SEC61G SECISBP2L SECTM1 SELENOF SELENOK SELENOO SELENOS SELENOW SELL SEMA4D SEPHS2 SEPTIN11 SEPTIN7 SERPINB1 SERPINE2 SERPINI1 SESTD1 SF3B1 SF3B3 SF3B6 SFTPD SFXN5 SGCE SGK3 SGSH SGSM2 SH2B2 SH2D1A SH2D1B SH2D3C SH3BGRL SH3BGRL3 SH3BP2 SH3BP5L SH3RF3 SH3TC1 SH3YL1 SHC1 SHFL SHKBP1 SHLD1 SIGLEC8 SIGLEC9 SIN3B SIPA1 SIPA1L1 SIPA1L2 SIRPA SIRT1 SIRT7 SKA2 SKAP1 SKIC2 SKP1 SLAIN1 SLAMF6 SLBP SLC10A3 SLC11A1 SLC12A9 SLC13A3 SLC15A3 SLC16A3 SLC19A1 SLC1A7 SLC22A15 SLC23A2 SLC25A20 SLC25A34 SLC25A43 SLC25A44 SLC26A6 SLC26A8 SLC27A1 SLC2A14 SLC2A3 SLC30A3 SLC31A1 SLC33A2 SLC35A5 SLC36A1 SLC37A3 SLC38A10 SLC39A3 SLC39A8 SLC3A2 SLC40A1 SLC43A2 SLC44A2 SLC45A4 SLC4A7 SLC67A1 SLC68A1 SLC6A6 SLC71A2 SLC7A6 SLC8A3 SLC8B1 SLC9A1 SLC9A8 SLC9D1 SLCO3A1 SLMAP SLX1A SLX1B SLX4 SMAD3 SMAD5 SMAD7 SMAGP SMARCA2 SMARCD2 SMARCD3 SMC4 SMCHD1 SMG5 SMN1 SMNDC1 SMPD3 SNAPC4 SNAPC5 SNF8 SNN SNRNP40 SNRNP70 SNRPD3 SNX11 SNX13 SNX27 SNX6 SOCS3 SOD1 SORL1 SORT1 SOX13 SP4 SPAG1 SPAG7 SPCS2 SPG7 SPHK2 SPIN4 SPINT2 SPN SPNS1 SPNS3 SPON1 SPTBN1 SPTBN4 SQOR SRC SREBF1 SRP14 SRPK1 SRSF10 SRSF11 SS18L2 SSB SSBP1 SSH1 SSH2 SSH3 SSR2 ST13 ST3GAL2 ST3GAL4 ST6GALNAC2 ST8SIA1 STARD10 STARD3 STARD3NL STARD8 STAT1 STAT3 STAT4 STAT5A STAT5B STEAP4 STEEP1 STIM1 STIM2 STK10 STK11IP STK3 STK35 STK36 STK38 STK40 STN1 STRAP STRIP1 STRN3 STRN4 STX10 STX11 STX16 STX3 STX4 STX8 SUB1 SUMO2 SUN1 SUPT20H SUSD6 SVIL SYK SYMPK SYN2 SYT11 SYTL1 SYTL2 TAB1 TACC3 TADA1 TADA2B TADA3 TAF1B TAF1D TAF6L TAF9 TAFA1 TANC2 TAOK3 TAP1 TAP2 TAPBP TARDBP TBC1D10C TBC1D14 TBC1D2 TBC1D20 TBC1D22A TBC1D2B TBC1D3B TBC1D3C TBC1D5 TBCC TBCD TBL1XR1 TBL2 TBPL1 TBXAS1 TCEAL2 TCEAL4 TCEAL8 TCF25 TCIRG1 TCP1 TDG TDRD9 TECPR1 TECPR2 TEFM TELO2 TENT4A TEPSIN TERF1 TESK2 TEX10 TEX30 TFF3 TFIP11 TGFA TGFBR2 TGFBR3 TGIF1 THAP12 THBS3 THOC1 THOC5 THOC7 THYN1 TIA1 TICAM1 TIGD7 TIGIT TIMM23 TIMM44 TIMM9 TIMP2 TJP3 TKFC TKT TLE3 TLE4 TLK1 TLK2 TLR10 TLR4 TLR5 TLR6 TLR8 TM2D1 TMCC1 TMEM116 TMEM120A TMEM121B TMEM126A TMEM126B TMEM131 TMEM131L TMEM138 TMEM14A TMEM14B TMEM14C TMEM151A TMEM167B TMEM175 TMEM184C TMEM185A TMEM209 TMEM214 TMEM219 TMEM245 TMEM259 TMEM260 TMEM38B TMEM45B TMEM51 TMEM63A TMEM80 TMEM87A TMEM88 TMEM8B TMEM9B TMSB4Y TMX2 TMX3 TNF TNFRSF12A TNFRSF14 TNFRSF1A TNK2 TNNI2 TNPO1 TNPO3 TNS3 TOGARAM2 TOLLIP TOM1 TOMM5 TOMM6 TOP3A TOP3B TOR1AIP1 TOR3A TOR4A TOX2 TP53BP2 TP53I11 TP53INP1 TPCN1 TPCN2 TPD52L2 TPGS1 TPI1 TPM4 TPPP3 TPRKB TRA2B TRABD TRAFD1 TRAK1 TRAP1 TRAPPC1 TRAPPC12 TRAPPC14 TRAPPC4 TRAPPC8 TRAPPC9 TREML2 TRIAP1 TRIB1 TRIM11 TRIM2 TRIM22 TRIM24 TRIM25 TRIM39 TRIM8 TRIP6 TRMT10C TRMT112 TRMU TRPC1 TRPC4AP TRPM2 TRPM4 TRPM6 TSC22D2 TSEN34 TSEN54 TSG101 TSHZ1 TSHZ2 TSLIG2 TSLIG3A TSN TSPO TSPYL1 TSR2 TTC1 TTC17 TTC31 TTC38 TTLL12 TUBA1A TUBD1 TUBE1 TUBGCP2 TUBGCP6 TUT7 TXNDC11 TXNDC5 TXNDC9 TXNL1 TYK2 TYROBP U2AF1 U2AF2 UAP1L1 UBA6 UBA7 UBE2D2 UBE2D4 UBE2E2 UBE2J1 UBE2J2 UBE2Q2 UBE2V2 UBE2W UBLCP1 UBN1 UBQLN1 UBR2 UBR4 UBTD1 UBXN2B UBXN4 UCHL3 UCHL5 UCK2 UFC1 UGDH UHRF1 UIMC1 ULK1 UNC13D UNC45A UNC93B1 UNKL UPB1 UPF1 UPP1 UQCRB UQCRC2 UQCRH UQCRHL URM1 USB1 USF1 USF2 USP11 USP22 USP3 USP32 USP34 USP8 UTP3 UVRAG UVSSA VAMP3 VAMP4 VASP VAV1 VIPR1 VKORC1L1 VLDLR VMO1 VN1R2 VNN2 VOPP1 VPS29 VPS37B VPS39 VPS41 VPS54 VPS72 VPS8 VPS9D1 VRK1 VSIG1 VSIR VSTM1 VWA5A VWA8 WAC WARS1 WASHC1 WASHC3 WBP11 WBP1L WDFY2 WDFY3 WDFY4 WDR1 WDR37 WDR47 WDR54 WDR59 WDR83OS WDR97 WHR1 WNT10A WRAP73 WSB1 XPA XPC XPO6 XRN2 YAE1 YDJC YES1 YIF1B YIPF1 YIPF3 YIPF5 YIPF6 YPEL1 YTHDF1 YTHDF2 YTHDF3 YWHAG YWHAZ ZBED1 ZBTB17 ZBTB20 ZBTB34 ZBTB4 ZBTB40 ZBTB42 ZBTB43 ZC2HC1A ZC3H15 ZC3H3 ZC3H7A ZCCHC9 ZDHHC11 ZDHHC12 ZDHHC17 ZDHHC18 ZDHHC2 ZDHHC7 ZDHHC8 ZFHX3 ZFP30 ZFPM1 ZGPAT ZKSCAN7 ZMIZ2 ZMYM6 ZMYND15 ZNF106 ZNF135 ZNF140 ZNF146 ZNF148 ZNF2 ZNF200 ZNF226 ZNF254 ZNF264 ZNF275 ZNF276 ZNF282 ZNF318 ZNF32 ZNF329 ZNF341 ZNF365 ZNF383 ZNF385A ZNF407 ZNF438 ZNF446 ZNF467 ZNF518A ZNF524 ZNF543 ZNF585A ZNF586 ZNF658 ZNF664 ZNF672 ZNF684 ZNF692 ZNF696 ZNF700 ZNF721 ZNF746 ZNF75A ZNF776 ZNF787 ZNF792 ZNF821 ZNF831 ZNF839 ZNFX1 ZNHIT3 ZSCAN16 ZSCAN32 ZSWIM8 ZXDC ZYG11B ZYX

Column: 41598_2019_Article_43699.nxml--PSC
Caption: PBC, 138; IBD, 196 controls. The IBD group consisted of 393 patients with CD (2**5**)  Results of replication analysis of selected gene expression differences by qRT-PCR using samples from an independent cohortP valueOPLAHALPLSLC26A8PFKFB3MMP25TLR5DYSF
Genes (5): ABCG1 CLC FOXO3 MME PRSS33

Column: 41598_2019_Article_43699.nxml--PBC
Genes (7): ABCG1 ADGRE1 IFI27 PLCB2 PRMT2IP RARA STAT1

Column: 41598_2019_Article_43699.nxml--IBDs; 41598_2019_Article_43699.nxml--Gene
Genes (7): ALPL DYSF MMP25 OPLAH PFKFB3 SLC26A8 TLR5

Column: 41598_2019_43699_MOESM2_ESM.xlsx-Table_S1-Table_S1_List_of_Taqman_assays_Ids_and_primer_pairs_sequences_used_in_qPCR_reaction
Caption: considered significant. The list of Taqman assays and primers is provided in Supplementary Table **S1**  Table S1
Genes (27): ABCG1 ADGRE1 ALPL BOLA2 CLC DBI DEFA1 DYSF FOXO3 HSPE1 IFI27 LYN MME MMP25 PLCB2 PLEKHG3 PRMT2IP PRSS33 RAP1GAP RARA RNF182 RPLP0 RPS28 SLC26A8 STAT1 TLR5 UBC
